Paper: PMC4371573
Gene lists read by software from the paper's tables and supplementary files (Rummagene). Names were converted to human gene symbols, whatever the organism studied; row order is not kept.

Column: 10616_2014_Article_9796.nxml--Surface_marker
Caption: IL-7—it stimulates the early stages of B cell differentiation (Dąbrowski 1998b; Ruzicka et al. 200**4**)  Role of cytokines (Chen and Wang 2014; Dąbrowski 1998b; Jędrzejczak 1997; Jinquan et al. 2001; Li et al. 2010; Lawicki et al. 2001; Ruzicka et al. 2004)SCFIL-3IL-6GM-CSFIL-9
Genes (7): CD38 KIT FLT3 PROM1 THY1 TFRC CD34
